Paper: PMC13634074
Source: Rummagene, which extracts columns of genes from supplementary tables. Genes are given as human symbols even where the study used another organism, and not in the table's order.

Column: mmc1.docx-0-Class
Genes (5): C2, C3, C4A, C5, C6
